Paper: PMC12864791
Gene lists read by software from the paper's tables and supplementary files (Rummagene). Names were converted to human gene symbols, whatever the organism studied; row order is not kept.

Column: 44320_2025_172_MOESM1_ESM.pdf-0-Gene
Genes (6): SMAD2 KMT2D B2M GATA4 NKX2-5 CHD7
